Paper: PMC13399226
Gene lists read by software from the paper's tables and supplementary files (Rummagene). Names were converted to human gene symbols, whatever the organism studied; row order is not kept.

Column: MOL2-9999-0-s001.pdf-1-CDK12
Genes (7): CDK9, CDK1, CDK2, CDK7, CDK12, CDK5, CDK13
